Gene lists read by software from the paper's tables and supplementary files (Rummagene). Names were converted to human gene symbols, whatever the organism studied; row order is not kept.

Genes (8): IGF1R, RAB3B, NT5E, HBEGF, MET, IL6ST, THBS1, SERPINE1
Column: FSN3-13-e71241.nxml-TABLE_1-Node_name

Paper: PMC12683358
